Source: Rummagene, which extracts columns of genes from supplementary tables. Genes are given as human symbols even where the study used another organism, and not in the table's order.

Genes (18): KRT19, KRT17, KRT20, KRT10, KRT23, KRT9, KRT25, KRT7, KRT16, KRT18, KRT5, KRT14, KRT3, KRT24, KRT15, KRT26, KRT1, KRT4
Column: RA-015-D5RA04692K.nxml-Table_2-Compound_code; RA-015-D5RA04692K.nxml-Table_3-Compound_code; RA-015-D5RA04692K.nxml-Table_5-Compound_code

Genes (16): KRT15, KRT23, KRT18, KRT5, KRT16, KRT24, KRT26, KRT7, KRT10, KRT4, KRT20, KRT14, KRT19, KRT25, KRT17, KRT9
Column: RA-015-D5RA04692K-s001.pdf-1-Unnamed_0

Genes (10): KRT16, KRT25, KRT17, KRT19, KRT24, KRT15, KRT26, KRT18, KRT20, KRT23
Column: RA-015-D5RA04692K-s001.pdf-3-K14

Paper: PMC12415690
